Source: Rummagene, which extracts columns of genes from supplementary tables. Genes are given as human symbols even where the study used another organism, and not in the table's order.

Genes (802): A2M, ABCA6, ABCB5, ABLIM1, ABO, ACE, ACP5, ACSM5, ACTL8, ADAMDEC1, ADAMTS1, ADAMTS15, ADAMTS16, ADAMTS6, ADAMTS8, ADGRG6, ADH1B, ADM2, ADM5, AFAP1L2, AFF3, AIF1, AIF1L, AK7, AKR1C1, AKR1C2, ALDH1A1, ALDH1A2, ALDOB, ALK, ANGPT2, ANK1, ANKFN1, ANKRD22, ANKRD29, ANKRD33, ANKRD33B, AP1S2, APCDD1L, APLNR, APOC1, APOE, APOL3, AQP3, AQP7, AQP9, AREG, ARFGEF3, ARHGAP9, ARHGDIB, ARHGEF15, ARK2C, ARTN, ASPA, ATF3, ATP1B1, ATP6V0D2, ATP8B4, AVPR1A, B3GALT2, B3GALT5, B4GALNT4, BAALC, BAMBI, BCAS1, BCL11A, BCL6B, BDNF, BHLHA15, BIRC7, BMF, BMP2, BMP4, BMP6, BMPER, BNC1, BRINP1, BRINP2, BTK, C16orf89, C17orf107, C1QA, C1QB, C1QC, C1QTNF7, C1orf115, C2CD4A, C2CD4B, C5AR1, C5orf46, C6, C7, C8orf34, CA9, CABP1, CACNA1H, CACNA1I, CADM1, CADM3, CALB2, CALN1, CAMK2N1, CARD11, CASS4, CCDC69, CCDC85A, CCL11, CCL18, CCL22, CCL3, CCL3L3, CCN2, CCN4, CCR1, CCR5, CCRL2, CD22, CD24, CD28, CD300A, CD300LF, CD34, CD36, CD52, CD53, CD74, CD84, CD93, CDH12, CDH15, CDH2, CDH23, CDH4, CDH5, CDK5R2, CEACAM19, CERS1, CES1, CFAP221, CFAP61, CFD, CGNL1, CH25H, CHI3L2, CHIT1, CHL1, CHRDL1, CHRM3, CHRNE, CHST13, CIITA, CILP, CILP2, CLDN1, CLDN23, CLDN5, CLEC10A, CLEC2L, CLEC3B, CLIC6, CLSTN2, CMPK2, CNGA3, COL11A1, COL12A1, COL22A1, COL4A4, COL5A1, COL7A1, COMP, COX6B2, CPA3, CPB1, CPNE7, CPVL, CPXM1, CPZ, CR1, CRLF1, CRTAC1, CRYAB, CSF2RB, CSRNP1, CTSK, CXCL1, CXCL14, CXCL2, CXCL3, CXCL5, CXCL6, CXCR4, CYBB, CYGB, CYP19A1, CYP1B1, CYP24A1, CYP26B1, CYP27A1, CYP4F22, CYSLTR2, CYTH4, DCDC1, DCLK3, DCN, DEF6, DEPP1, DERL3, DHRS9, DIO2, DIPK2B, DISP3, DKK1, DKK2, DLL4, DLX2, DLX3, DMKN, DNAJC12, DNAJC22, DPEP1, DPP6, DPT, DPYS, DRAXIN, DSP, DTX1, DUSP2, DUSP5, DUSP8, DYDC2, E2F7, EEF1A2, EFCC1, EGFL6, EGR3, EGR4, ELAPOR2, ELL3, ELOVL7, EMCN, EMILIN2, EPB41, EPB41L4A, EPHA2, EPHB1, EPHB6, ESAM, ETV3, EXTL1, F11R, F2RL2, FABP3, FABP4, FAM107A, FAM124A, FAM180B, FAM181B, FAM9C, FBP1, FCGR1A, FCGR2A, FCGR2B, FCGR3A, FCMR, FFAR3, FGD4, FGF2, FGR, FLNB, FLT1, FLT4, FN1, FNIP2, FOLR2, FOSB, FOXD1, FPR3, FRAS1, FRMPD4, FSD1, FUCA1, FYB1, G0S2, GABRA5, GABRD, GABRR2, GAD1, GAL, GALNT15, GALNTL6, GCNT3, GDA, GDF6, GFAP, GFRA1, GIMAP4, GIMAP6, GIMAP8, GLDN, GLI1, GMFG, GMPR, GNG8, GOLGA6L9, GOLGA7B, GPC3, GPIHBP1, GPR150, GPR78, GPR88, GPRC5B, GPRIN3, GPX3, GRIA1, GRIK4, GRIK5, GSDMC, GZMM, HAP1, HAS1, HAS2, HAVCR2, HBEGF, HCAR1, HCK, HCN1, HERPUD1, HES1, HES4, HK3, HKDC1, HLA-DMA, HLA-DMB, HLA-DRA, HLA-DRB1, HLA-DRB5, HMCN2, HMX3, HOMER2, HOXA13, HOXB9, HPGD, HRH2, HS3ST2, HSD11B1, HSPA1A, HSPA1B, HSPA5, HSPB8, HTR2A, HTRA3, HYOU1, ICAM5, IER3, IFI44L, IFNE, IGFBP3, IGFL3, IGLON5, IGSF10, IL11, IL15RA, IL1A, IL1B, IL20RB, IL22RA1, IL33, IL34, IL36RN, INAVA, INHBB, INHBE, INSRR, IQCN, IQSEC3, IRF4, IRF8, IRX6, ISM1, ITGA11, ITGA8, ITGAM, ITPKA, ITPRIP, KANK3, KANK4, KCNC1, KCNG1, KCNG2, KCNH1, KCNH2, KCNH3, KCNJ12, KCNJ5, KCNK3, KCNK9, KCNMA1, KCNQ1, KCNS1, KCNS2, KCNT2, KCNV1, KDR, KIAA0319, KLF5, KLHDC7B, KLHL13, KLHL15, KLHL6, KLK4, KRT19, KRT222, KRT7, KRT80, KYNU, LAG3, LAIR1, LAMA3, LAMP3, LAPTM5, LBP, LCP2, LCTL, LDHAL6B, LEP, LFNG, LGI4, LHX6, LIF, LILRB4, LIPG, LMO2, LOXL2, LOXL3, LPAR3, LPL, LRRC17, LRRC2, LTK, LYPD3, LYVE1, LYZ, MACC1, MAFB, MAGEL2, MAOA, MARCO, MASP1, MATK, MATN3, MCTP1, MDFI, MECOM, MEOX1, METTL24, MFNG, MGP, MICAL2, MIOX, MITF, MMP9, MMRN2, MN1, MPEG1, MPP4, MRAP, MRAP2, MRC1, MREG, MS4A4A, MSI1, MSR1, MT1F, MTSS1, MTUS1, MUSK, MYO7B, MYOC, NALCN, NCAM1, NCF2, NCKAP1L, NEBL, NEDD9, NEK10, NFAM1, NGF, NIPAL4, NKD1, NMB, NMUR2, NOTCH4, NOTUM, NOVA2, NPAS4, NPM2, NPR1, NPR3, NPTX2, NR0B1, NR4A1, NR4A2, NR4A3, NRG1, NTF3, NTM, NTRK2, NTSR1, NXPH4, OLFM4, OMG, OPCML, OSR1, OSR2, OVOL1, P2RX1, P2RX7, P2RY12, P3H2, PALD1, PALM, PALM3, PALMD, PAPLN, PARVG, PCDH15, PCDH9, PCSK1N, PDE10A, PDE1B, PDGFB, PDGFRL, PDIA2, PDK4, PEBP4, PECAM1, PER1, PGR, PHEX, PIK3AP1, PIK3CG, PKD1L2, PKNOX2, PLA1A, PLA2G2A, PLA2G5, PLA2G7, PLAAT5, PLCXD3, PLEK, PLIN4, PLPPR4, PLVAP, PLXDC1, PNCK, PNLIPRP3, POSTN, PPARGC1A, PPFIA2, PPL, PPM1L, PPP1R14C, PPP1R1A, PPP1R1B, PRDM16, PRELP, PRKAG3, PRKCB, PRKCH, PROK2, PRUNE2, PSG1, PTAFR, PTGER1, PTGER3, PTGS2, PTN, PTPRC, PTPRF, PTPRT, PXDNL, PYCR1, PYHIN1, RAB26, RAB39B, RAB3B, RAB42, RAB44, RAI2, RAP1GAP, RASGRP1, RASGRP2, RASGRP3, RASL12, RCAN2, RCOR2, RCVRN, RGS9, RHOU, RIMBP3, RIPOR2, RNASE1, RNF157, RORB, ROS1, RRAD, RRAGD, RSAD2, RSPO3, RTL9, RUBCNL, S100A4, S100A9, S1PR3, SACK1F, SALL1, SAMD11, SASH3, SBSN, SCAND3, SCARA5, SCIN, SCN1A, SCN4B, SCN7A, SCN9A, SCRG1, SCUBE3, SCX, SDF2L1, SDK1, SDK2, SDS, SEL1L3, SELENOP, SEMA3E, SEMA7A, SERPINE1, SFRP2, SGCG, SGCZ, SGSM3, SH2D2A, SH2D3C, SH3GL2, SHE, SIGLEC7, SIPA1L2, SLAMF7, SLC10A6, SLC11A1, SLC12A1, SLC12A5, SLC13A5, SLC16A10, SLC16A6, SLC17A9, SLC19A3, SLC22A25, SLC22A3, SLC22A31, SLC24A3, SLC25A48, SLC29A1, SLC40A1, SLC47A1, SLC51B, SLC6A12, SLC7A11, SLC7A14, SLC7A5, SLC8A1, SLCO2B1, SLFNL1, SLITRK2, SLITRK4, SMOC1, SMOC2, SMTNL2, SNAI1, SNCA, SNED1, SNX10, SOD3, SORCS2, SORT1, SOX11, SOX18, SP5, SP6, SP9, SPAG4, SPARCL1, SPATA12, SPI1, SPINK1, SPMIP6, SPN, SPP1, SPTBN5, SPX, SSTR1, ST14, ST3GAL5, ST6GAL2, ST6GALNAC2, ST8SIA6, STEAP4, STK32A, STOM, STON2, STUM, SUCNR1, SULT1C2, SUSD4, SYK, SYN3, SYNDIG1, SYPL2, SYT14, SYT15B, TAC1, TAFA5, TCF23, TDRD6, TEKT1, TENM2, TFAP2C, TGFBI, THBD, THBS1, TIPARP, TJP2, TLL1, TLL2, TM4SF1, TM4SF18, TM6SF1, TMEM108, TMEM130, TMEM151B, TMEM171, TMEM229B, TMEM255A, TMEM273, TMEM35A, TMEM37, TMEM59L, TMEM88, TMOD1, TMPRSS6, TMT1A, TNC, TNFRSF25, TNFRSF4, TNFRSF9, TNNT1, TNXB, TOX, TP63, TPRG1, TPSAB1, TREH, TREM2, TRIB3, TRIM63, TRIM67, TRPM6, TSPAN11, TSPAN15, TSPAN18, TSPAN2, TTLL7, TXNIP, TYROBP, UBXN10, UCN2, UCP2, UNC5B, VAMP8, VAV1, VAV3, VEGFA, VEGFD, VIT, VSIG4, VTN, VWC2, VWF, WDFY4, WNT5A, WNT7B, WSCD1, WWC1, XCR1, XG, ZBTB7C, ZC3H12D, ZFP42, ZNF331, ZNF620, ZPLD1
Column: mmc2.xlsx-927DEGs_L_vs_S_DESeq2_padj_sort-ensembl_gene_id; mmc2.xlsx-927DEGs_L_vs_S_DESeq2_padj_sort-external_gene_name

Genes (172): ABCB5, ACTL8, ADAMDEC1, AIF1L, ALDOB, ANKFN1, ANKRD22, ANKRD29, ANKRD33B, APCDD1L, APOL3, ARK2C, BCAS1, BHLHA15, BRINP2, C17orf107, C1QB, C1QTNF7, C1orf115, C2CD4A, C2CD4B, C5orf46, C8orf34, CALN1, CAMK2N1, CCDC69, CD300A, CDH12, CHRNE, CLEC10A, CLEC2L, CNGA3, CPNE7, CPVL, CPXM1, CRTAC1, CSRNP1, DCDC1, DIPK2B, DLX2, DMKN, DNAJC12, EGFL6, ELAPOR2, EMILIN2, EPB41L4A, FAM107A, FAM124A, FAM180B, FAM9C, FCGR3A, FCMR, FOXD1, FSD1, FYB1, GOLGA6L9, GPR150, GPR78, GPR88, GPRC5B, GPRIN3, HAS1, HCK, HMCN2, HMX3, HOXA13, HPGD, HTRA3, IGFL3, IGSF10, INAVA, IQCN, ITPRIP, KANK3, KCNG1, KCNT2, KLHDC7B, KLHL13, KRT222, KRT80, LCTL, LRRC17, LRRC2, MACC1, MAGEL2, MARCO, MCTP1, MDFI, MREG, MT1F, NEK10, NFAM1, NOVA2, OSR2, OVOL1, PALD1, PALM3, PCDH9, PCSK1N, PKD1L2, PLCXD3, PLVAP, PNCK, PRKCB, PRUNE2, PYHIN1, RAB42, RAB44, RASL12, RNF157, SACK1F, SBSN, SCN7A, SCRG1, SDK1, SEL1L3, SEMA3E, SHE, SLC10A6, SLC16A6, SLC17A9, SLC22A25, SLC22A3, SLC22A31, SLC24A3, SLC25A48, SLC7A14, SLFNL1, SLITRK2, SLITRK4, SMTNL2, SNX10, SPARCL1, SPATA12, SPMIP6, ST8SIA6, STEAP4, STK32A, STUM, SUCNR1, SUSD4, SYPL2, SYT14, SYT15B, TAFA5, TCF23, TEKT1, TIPARP, TM4SF18, TMEM130, TMEM151B, TMEM171, TMEM255A, TMEM273, TMT1A, TOX, TPRG1, TSPAN11, TSPAN18, TSPAN2, TTLL7, UCP2, VEGFA, VIT, VWC2, WDFY4, WSCD1, XG, ZBTB7C, ZNF331, ZNF620, ZPLD1
Column: mmc3.xlsx-DEGs_not_in_STRING_PPI_networks-ensembl_gene_id; mmc3.xlsx-DEGs_not_in_STRING_PPI_networks-external_gene_name

Genes (5): EGFR, GNAI3, JUN, PIK3CD, PTK2
Column: mmc4.xlsx-DEGs_pathfindR_GSEA_GO_BP-non_Signif_Snw_Genes

Paper: PMC12270734
